Paper: PMC10334412
Source: Rummagene, which extracts columns of genes from supplementary tables. Genes are given as human symbols even where the study used another organism, and not in the table's order.

Column: NA-005-D3NA00213F-s001.pdf-54-Unnamed_1
Genes (7): C4A, PLAC8, C3, C6, C2, C9, C5

Column: NA-005-D3NA00213F-s001.pdf-54-Unnamed_4
Genes (7): C6, C2, C12orf57, C5, SUPT20H, C9, PLAC8

Column: NA-005-D3NA00213F-s001.pdf-54-Unnamed_5
Genes (7): C4A, SUPT20H, BBS9, C7, C6, C12orf57, C3

Column: NA-005-D3NA00213F-s001.pdf-55-Atom
Genes (6): C9, C4A, PSMD1, PLAC8, C3, C2

Column: NA-005-D3NA00213F-s001.pdf-55-Atom_2
Genes (7): C2, C5, PSMD1, OCA2, C9, PLAC8, C6

Column: NA-005-D3NA00213F-s001.pdf-55-Atom_3
Genes (6): C2, C5, SUPT20H, C12orf57, C7, C6

Column: NA-005-D3NA00213F-s001.pdf-55-Atom_4
Genes (7): SUPT20H, C9, C5, C6, PLAC8, C4A, C12orf57

Column: NA-005-D3NA00213F-s001.pdf-56-C25
Genes (8): C4A, C6, C5, C3, C2, SUPT20H, C9, C12orf57

Column: NA-005-D3NA00213F-s001.pdf-56-Unnamed_2
Genes (5): C12orf57, C9, C5, C6, C4A

Column: NA-005-D3NA00213F-s001.pdf-58-Unnamed_5
Genes (6): C6, C9, C7, TBL1XR1, C2, C4A

Column: NA-005-D3NA00213F-s001.pdf-59-Unnamed_2
Genes (6): C3, C9, C2, C5, C4A, C6

Column: NA-005-D3NA00213F-s001.pdf-86-Unnamed_2
Genes (8): C6, C4A, PLAC8, C7, C3, SUPT20H, C5, C12orf57
